Paper: PMC7783227
Source: Rummagene, which extracts columns of genes from supplementary tables. Genes are given as human symbols even where the study used another organism, and not in the table's order.

Column: main.nxml--Run
Caption: ± 0.22 mV in F1 and F4 and 33 ± 0.75 mV in F14 (**Table 2**)  The experimental runs and the values observed of the response variablesX1F1F2F3F4F5F6F7F8F9F10F11F12F13F14F15
Genes (10): F12, F10, F11, F8, ATP5PF, F9, F2, F3, F7, F5
